Source: Rummagene, which extracts columns of genes from supplementary tables. Genes are given as human symbols even where the study used another organism, and not in the table's order.

Genes (11): CHRNA2 GLO1 GP2 JAG1 NAT1 NPR3 PAEP PAH PLAT SEMA3F VGLL3
Column: CTM2-15-e70288.nxml-TABLE_3-Gene_name; CTM2-15-e70288-s002.xlsx-Supp_Table_1-Supplementary_Table_1_DEGs_in_pN1_vs_pN0_groups_using_HTP_dataset; CTM2-15-e70288-s002.xlsx-Suppl_Table_6-Supplementary_Table_6_Summary_of_the_ROC_cutoff_for_the_DEG_and_DE_miRs_identified_in_primary_tumors_diagnosed_as_pN1

Genes (313): ABAT ABI3 ABTB3 ADAM12 ADAMTS1 ADAMTS14 ADAMTS2 ADAP2 ADCY1 ADGRB1 ADRA2A AEBP1 AIDA AKAP7 ALDH3B1 AMIGO2 ANGPTL2 ANPEP ANTXR1 AOAH APLNR APOC1 APOL1 ARHGAP25 ARHGAP9 B2M BGN BRCA2 BTN3A2 C1QA C1QB C1QC C2CD4C C2orf72 C3AR1 CA4 CACNB4 CBX2 CCDC125 CCND2 CCNI2 CCR1 CD14 CD163 CD244 CD300LF CD4 CD74 CD84 CD8A CDKN2B CECR2 CENPM CERS1 CHRNA2 CLEC5A CLEC7A CMPK2 CNKSR2 COBL COL1A1 COL1A2 COL3A1 COL8A1 COL8A2 COL9A2 CPVL CRACD CRACR2B CRIP1 CRTAM CSDC2 CSF1R CTSS CTSZ CXCL10 CXCL11 CXCL9 CXCR6 CYBA CYBB CYSLTR2 DOCK10 DOCK2 DPYSL5 EHHADH ENTREP1 EPHA6 EPHX2 EPSTI1 ESM1 ESRRG FAM110B FAP FCER1G FCGR2A FCGR3A FCRL6 FERMT3 FEV FGD2 FGFRL1 FGR FHL3 FJX1 FKBP10 FMNL1 FN1 FNDC1 FOXS1 FPR3 FRY FSCN1 FTCDNL1 FYB1 GABRQ GBP1 GBP2 GBP4 GBP5 GCSAML GDF11 GMNN GNG4 GNGT2 GNLY GOLGA7B GPR68 GRIN1 GRM7 GSTA1 HAVCR2 HBB HCK HECW2 HS3ST2 HTR1F ICAM1 IFIT3 IGFBP3 IGSF6 IL10RA IL12RB2 IL1RAPL1 IL21R IL2RB INHBA IRF1 ISG15 ITGA11 ITGA4 ITGAL ITGAX ITGB2 ITGB7 ITGBL1 KCNA3 KCNAB2 KCNJ3 LAMB1 LAPTM5 LBH LCK LCP2 LOC102723996 LOXL1 LOXL4 LPL LRRC32 LRRC9 LTBP2 LYZ LZTS1 MAP7D2 MDK MMP26 MON1B MPEG1 MS4A6A MSC MSR1 MUC2 MYBL2 MYBPC1 MYO1F MYO7A NLRC5 NLRP13 NOL3 NOX4 NPAS2 NPL NPR3 NRIP3 NRROS NSUN7 NTM OAS1 OAS3 OLFML2B OR2G6 OR51A7 OR7C1 P2RY6 PABPC1L2A PAH PAX8 PDE11A PDIA2 PECAM1 PIK3CG PIK3R5 PIM2 PLA2G4F PLAU PLCG2 PLEK PLVAP PLXNC1 PRELID3A PTAFR PTPN22 PTPRC PTPRE PTPRN2 PTTG1 RAB31 RAB39A RASSF2 RET RFPL1 RGS16 RGS19 RHBDF2 RIPOR2 RND1 RNF157 RPS6KC1 SASH3 SCG2 SCIN SDS SEMA5A SH3RF2 SLA2 SLAMF7 SLAMF8 SLC11A1 SLC13A3 SLC16A3 SLC1A1 SLC22A3 SLC24A2 SLC26A5 SLC43A1 SLC6A6 SLC7A7 SLPI SOHLH2 SPAG6 SPARC SPI1 SPN SPOCK2 SPP1 SPRY4 SPSB1 SSTR1 ST6GALNAC1 ST8SIA6 STAT1 STC1 STX11 STXBP6 STYK1 SULF1 SYT10 SYT4 TAFA5 TAOK3 TASL TBL1Y TFEC TFF3 TGFBI THBD THBS2 THEMIS2 THSD7A THY1 TIMP1 TLR8 TMEM119 TMEM121B TMEM132A TMEM132D TMEM200A TNFRSF1B TOR4A TPPP TRPM2 TSPAN32 TTC36 TTC6 TYMP TYROBP UCP2 USP6 VAV1 VCAN VGLL3 VWA5B2 ZNF683
Column: CTM2-15-e70288-s002.xlsx-Suppl_Table_3-Supplementary_Table_3_DEGs_in_pN1_vs_pN0_groups_using_the_GSE220095_dataset

Genes (33): ACAD8 ANO7 CHRNA2 CPS1 CST2 EDARADD EHHADH GNMT GP2 GSTM3 H3C2 H4C1 HES6 JAG1 LBH LPGAT1 MYBPC1 NCAPD3 NPR3 NUSAP1 OR51T1 PAOX PLAT POTEF PRR4 PTPRT RASGRP3 SLPI SS18L2 STMN1 TOP2A TYMS VGLL3
Column: CTM2-15-e70288-s002.xlsx-Suppl_Table_7-Supplementary_Table_7_DEGs_in_recurrent_vs_non-recurrent_groups_from_the_HTP_dataset

Genes (375): ACTA1 ACTC1 ACTN2 ADCYAP1R1 ADGRF5 ADRA1D AFP AGBL1 AICDA AKR1B15 ALB ANGPTL7 ANKRD1 ANKRD2 ANKRD7 ANXA13 APOBEC2 ARPP21 ART4 ASB10 ASB11 ASB15 ASB4 ASIC4 ATP1A2 ATP1B4 ATP6V0A4 B3GALT2 B3GALT5 BMPER BMX C10orf71 C11orf91 C19orf81 C20orf203 C22orf42 C2CD4A C4BPB CA14 CA3 CA6 CACNG1 CACNG4 CACNG6 CALML5 CALN1 CASQ1 CAV3 CAVIN4 CCBE1 CCL20 CD38 CDH17 CERS1 CES5A CHI3L2 CHRM3 CHRND CHRNG CKM CKMT2 CMYA5 CNMD CNTN5 CNTNAP4 COL11A1 COX6A2 CPA1 CPNE6 CPNE9 CRABP1 CREG2 CRYBA2 CSF3 CSMD1 CSMD3 CSPG5 CSRP3 CTAGE4 CTHRC1 CYP27A1 DBH DDC DDN DHRS7C DLGAP3 DMRT2 DRD5 DUSP26 DUSP29 EGF EGR4 ENTPD8 EPHA5 EPYC ERICH6 ESM1 ETV1 ETV4 EXTL1 FADS6 FANCD2OS FBXO40 FCGBP FER1L6 FGF19 FGL1 FMOD FOXD4 FOXD4L1 FOXI1 FREM2 FRMPD4 GABRA1 GABRD GABRQ GDF5 GFAP GLB1L3 GPRC5D GPRC6A GRXCR2 GUCY2C H2BC14 HAO2 HCAR1 HHATL HJV HNF1A HPDL HS3ST5 HSD3B1 HSPB3 IGFL1 IL27 IL40 IP6K3 IRS4 IRX6 ITLN1 ITLN2 JPH4 KBTBD12 KCNA7 KCNH5 KCNK12 KCNK9 KCNS1 KIAA1210 KL KLHL40 KLHL41 KRT75 KRTAP1-5 KRTAP5-1 KRTAP5-10 KRTAP5-7 KY LCN2 LDB3 LGI3 LHX8 LINGO3 LIX1 LMOD2 LMOD3 LRP1B LRRC15 LRRC18 LRRC2 LRTM1 LRTM2 LY6G6D LYPD8 MAB21L1 MAGEA1 MAGEE2 MC1R MCF2 MEGF10 METTL21C MLIP MMP11 MRLN MSMB MT1B MT1H MUC6 MUSK MUSTN1 MYBPC2 MYBPC3 MYBPH MYH1 MYH2 MYH3 MYH6 MYH7 MYH8 MYL1 MYL11 MYL2 MYL3 MYLK2 MYLK3 MYO16 MYO18B MYOG MYOM2 MYOM3 MYOT MYOZ1 MYOZ2 MYOZ3 MYPN NANOS3 NCAPD3 NCAPH NEB NEFM NKAIN4 NKX3-2 NLRP9 NMU NOS2 NPC1L1 NR1H4 NRAP NT5C1A OR13J1 OR52E8 ORM1 ORM2 OXGR1 P2RX2 PAH PCARE PLA2G2C PLEKHD1 PNMA5 PON1 POTEF PPDPFL PPFIA2 PPP1R1C PPP1R27 PPP1R3A PRB2 PRKAG3 PROK1 PROKR1 PROZ PRSS1 PRSS27 PRSS3 PTCHD3 PTK6 PTN PYGM PYY RBFOX1 RBFOX3 RDM1 REG4 RGPD5 RIT2 RPE65 RPL3L RPS10-NUDT3 RRM2 RXRG RYR1 SAA1 SAA2 SAA2-SAA4 SALL1 SARDH SCARA5 SCGB2A2 SCGB3A1 SCN4A SEC14L5 SEMA3A SEMG1 SERPINA4 SERPINA5 SERTM1 SFTPA2 SGCG SIAH3 SLC15A1 SLC18A2 SLC22A10 SLC22A25 SLC22A3 SLC24A2 SLC26A3 SLC2A4 SLC35F1 SLC36A2 SLC39A2 SLC4A10 SLC5A8 SLC6A14 SLC6A20 SLC7A14 SLC7A4 SLC9A3 SLCO1A2 SLN SLX1B SMCO1 SMCO2 SMPX SMTNL2 SMYD1 SPMIP5 SPTB SRL SSTR1 STMN4 SULT1C3 SULT1C4 SUPT20HL2 SYCE1 SYN3 SYNGR3 SYNPO2L SYT10 SYT6 TCAP TCL1A TDO2 TDRD12 TECRL TECTB TENT5D TFPI TG TLCD3B TMED6 TMEM163 TMEM213 TMEM225B TMEM252 TMEM35A TMEM74B TNFRSF18 TNFSF18 TNNC1 TNNI1 TNNT1 TNNT3 TRDN TRIM55 TRIM63 TRIM72 TRPC7 UBE2NL UBL4B UBXN10 UNC45B VGLL2 VSX2 VWA3B WDR72 WFDC6 WNT16 XIRP1 XIRP2 XKR4 ZBTB20 ZNF676 ZNF727 ZPBP
Column: CTM2-15-e70288-s002.xlsx-Suppl_Table_8-Supplementary_Table_8_DEGs_in_recurrent_vs_non-recurrent_groups_from_the_TCGA-PRAD_dataset

Genes (245): ABCA13 ABO ADCYAP1R1 ADRA2B ADRB3 ANKRD34B ANLN ANPEP APLN APOC1 APOE ASIC2 ASPM ASPN ATF3 ATP12A ATP2A1 BGN BMP6 C1QL1 CADPS CALN1 CAMK2N1 CCDC178 CDC20 CDCA2 CDH10 CDH7 CDK1 CELSR3 CENPI CEP55 CHRNA4 CNKSR2 COL10A1 COL11A1 COL8A1 COL9A2 COLEC10 COMP CPS1 CPZ CRISP2 CRISP3 CST2 CTHRC1 CYP2U1 CYP4F2 CYP4F8 DIRAS2 DLGAP5 DLX2 DPEP1 DPT DPYS DSCAML1 ECT2L EDARADD EDN3 EGR3 EHHADH ELMOD1 ENPP3 ERCC6L ESCO2 ETV1 F3 FAP FBN3 FCGR2A FCGR3A FGF12 FOSB FOXD1 FOXM1 FOXS1 FPR3 FRMPD4 GABRD GAD1 GALR1 GAP43 GDF10 GLB1L3 GLP1R GNMT GOLGA7B GP2 GPR141 GPRIN1 GRIN3A GRM5 GRPR GTSE1 H2AC12 H2AC13 H2BC14 H3C2 HHIPL2 HIF3A HMGA2 HMGCLL1 HMOX1 HPSE2 HS3ST2 HTR2B IGDCC3 IGSF6 IL5RA INHBA IQGAP3 ISG15 ISM1 ISX ITGBL1 KCNH6 KCNJ6 KCNK13 KCNN2 KHDRBS3 KIF20A KIF23 KLHL14 KLK12 KLK14 KY LBH LCNL1 LINGO2 LPAR3 LRAT LRRN1 LYPD1 LYZ MAB21L1 MACIR MAL MARVELD2 MATN3 MELK MKI67 MSR1 MT1F MYBL2 MYH7B NCAPD3 NELL2 NKAIN1 NKX2-2 NOX4 NPIPA7 NPR3 NPY4R NR4A1 NR4A3 NRK NTRK1 NWD2 OLR1 ONECUT2 OR2T11 ORM2 OTX1 P3H2 PALM3 PCDHB8 PEX10 PLA1A PLA2G2A PLA2G2C PLA2G7 PLAT PLCD4 POSTN POTEB2 POTEB3 POTED PPFIA2 PPP3R2 PRIM2 PRR16 PSCA PTPRT PTTG1 RBFOX1 RBFOX3 RCAN2 RLN2 RNF112 RRM2 SAA1 SACK1D SCG2 SCGN SCN2B SCN4A SEC14L5 SFRP4 SGCD SHISA2 SI SKA3 SLC24A2 SLC25A2 SLC26A1 SLC26A5 SLC2A5 SLC44A5 SLC60A1 SLC8A2 SMIM38 SMOC1 SOHLH2 SRARP SRD5A2 SSTR1 STAC STMN2 SULT1C4 TFF3 THBS2 TMEM100 TMEM130 TMEM132A TMEM132C TMEM132D TMEM200A TMEM45B TMEM63C TOP2A TPX2 TREM2 TRIM74 TROAP TWIST1 UBE2E3 UBE2T VCAN VEPH1 VGLL3 VSTM2L VWA5B1 ZNF385C ZNF467 ZNF556
Column: CTM2-15-e70288-s002.xlsx-Suppl_Table_9-Supplementary_Table_9_DEGs_in_recurrent_vs_non-recurrent_groups_from_the_GSE220095_dataset

Paper: PMC11992358
